Paper: PMC6946029
Gene lists read by software from the paper's tables and supplementary files (Rummagene). Names were converted to human gene symbols, whatever the organism studied; row order is not kept.

Column: evz269.nxml--Abbreviated
Caption: includes temperate to semitropical climates. The details of these 16 genes are represented in **table 3**  List of 16 Genes under Potential Selection (and Overlap of Two Selection Tests) in C. porosus and A. mississippiensisCHST7HOXC13IFT122JMJD4-1RNF126POLDIP3GALK1CTBP2KCNK10TLX1-1SLC25A17NPTXRGRAMD2HNRNPLLUBXN2B
Genes (13): CHST7 CTBP2 GALK1 GRAMD2A HNRNPLL HOXC13 IFT122 KCNK10 NPTXR POLDIP3 RNF126 SLC25A17 UBXN2B
